Paper: PMC3766266 (part 81 of 105)
Gene lists read by software from the paper's tables and supplementary files (Rummagene). Names were converted to human gene symbols, whatever the organism studied; row order is not kept.

Column: 1476-4598-12-70-S6.xlsx-c2_all_v3_1_symbols_7ARACNE_FAe-Unnamed_308
Genes (300): AAAS, ABHD11, ABLIM3, ACOD1, ACSL4, ADAMTS1, ADO, ADRA2C, AIFM2, ANAPC15, ANKRD46, ANXA2, AOC3, APBA2, APBB1IP, ARHGAP12, ARHGEF11, ARHGEF26, ASNS, ATOH8, ATP1B1, ATP5ME, ATP6V0B, ATP6V1B2, AVEN, BDNF, BIRC5, BNIP2, BUB3, C14orf132, CA3, CA5B, CACNG4, CAMK1, CCDC28A, CCN5, CCNE1, CCNYL1, CD34, CD47, CD59, CDC16, CDC25C, CDK2, CDKN3, CENPW, CERS6, CFAP52, CHI3L2, CHPF, CKS2, CLIC3, CNIH3, COBL, COPA, CREB3L2, CSNK1G2, CSRP1, CTBP2, CWF19L1, CX3CL1, CYBB, DAB2, DAZL, DBF4, DBNL, DCLK1, DDB2, DDX3X, DDX5, DGKD, DHFR, DIP2C, DOCK1, DRAXIN, DUSP1, E2F1, ECT2, EFNA1, EIF2S1, EIF4G1, EMSY, EPM2AIP1, ERH, ESF1, ESRRA, F2R, FABP7, FAT1, FBXL5, FCRLA, FERRY3, FGF13, FLT4, FMOD, FOXO1, FXR1, GADD45B, GALE, GARRE1, GCHFR, GCNT2, GINS2, GJB6, GLI3, GNAI3, GNAS, GNG5, GOLGA1, GPAT4, GPBAR1, GPR68, GRHPR, GRK2, GSDMB, GSDME, GTF2A2, GTF3C6, GTPBP2, GULP1, HAND2, HDAC2, HERC4, HIRA, HLA-DQB2, HNF1B, HNRNPA3, HNRNPDL, HOXA10, HOXC4, HRH3, HSD11B2, HSDL2, HTATIP2, ID1, IFI16, IFI27, IGFBP6, IGFBP7, IKBKE, INHA, INO80, IRF6, JPT1, JUND, KCTD2, KDM5B, KIF16B, KIF23, KLK7, KRT15, KRTAP21-1, KXD1, LAPTM5, LCOR, LEFTY2, LGR4, LMO4, LNPEP, LPP, LSM4, LUC7L3, MANEAL, MANSC1, MCM5, MED10, MET, MGAT4B, MICB, MOBP, MRC2, MRPS2, MRS2, MSANTD2, MTBP, MTERF4, MYC, MYEOV, NACC2, NDEL1, NDUFAF4, NDUFB7, NDUFS2, NIPA2, NIPAL2, NME6, NMI, NSD3, NTN4, OGA, OLFML3, OR4C15, OR51A2, OR51E1, OR5AU1, OXTR, PATL2, PCDH18, PCDH7, PCNX3, PDGFA, PDZK1, PGD, PGK1, PHF23, PICALM, PLD1, PLEKHA7, POLR3GL, PPP1R15B, PPP2R1B, PPP4R3B, PPWD1, PRKAR2A, PRKCA, PSMB9, PTPRO, R3HDM1, RABGAP1, RABGGTA, RAD51AP1, RAI14, RAP2C, RBM14, RBM17, RECK, RECQL4, REXO2, RMND5A, RNASE2, RP2, RPL37A, RPS10, RPS8, RSRC1, RUNX1, SACK1C, SCFD1, SCHIP1, SCUBE1, SECISBP2, SERINC5, SERTAD4, SGO2, SHMT1, SLC16A1, SLC16A6, SLC39A13, SLC39A6, SLC6A9, SMCHD1, SNAPC1, SNCB, SNX4, SPIRE1, SPTBN1, SSTR2, STIP1, STK4, STUM, STXBP3, SYNPO2, TBXA2R, TGFA, TGFBR2, THBS1, TIMP3, TM4SF1, TM4SF20, TM4SF4, TMEM67, TMSB4X, TNFAIP1, TNFRSF11B, TNFSF10, TNRC6B, TPD52, TPGS2, TPRG1L, TRA2B, TSPO, TTC27, UBA6, UBB, UBE2B, UBE2N, UGCG, ULK3, VAC14, VDR, VIM, VPS13B, VPS41, VSIR, WWC1, ZEB1, ZNF335, ZNF514, ZNF618, ZNF652

Column: 1476-4598-12-70-S6.xlsx-c2_all_v3_1_symbols_7ARACNE_FAe-Unnamed_309
Genes (303): ABHD14A, ACADM, ACTA1, ADAMTS6, ADD3, AGR2, ALAS2, ALDH1A3, ANGEL1, ANP32A, ANXA8, AP3M2, APEX2, AQP1, AQP3, AQP9, ARL6IP5, ARRB2, ASXL1, ATM, ATP10D, ATP11B, ATP6V0B, ATP6V1B2, ATP6V1G1, ATP8A1, ATXN3, AURKB, BAG1, BCL7C, BSG, BUB1B, C11orf21, C12orf75, C2orf42, CA14, CADM1, CANX, CAPN5, CAPRIN1, CAV1, CCDC69, CCL8, CCPG1, CCT8, CD2AP, CD55, CDC5L, CDC6, CDCP1, CEBPG, CEP43, CETN2, CHERP, CHKA, CIB1, CLCF1, CLDN4, CLEC2D, CNOT2, COG4, COL11A1, COX7A1, CPEB2, CPOX, CREM, CROT, CSGALNACT1, CTLA4, CTNNAL1, CXCL12, CYRIB, DAP, DBNDD2, DDX1, DDX21, DENND1A, DEPDC1, DIMT1, DOCK4, DUOX1, E2F4, EHBP1L1, EIF4E2, EMP2, EPB41, ETF1, FADD, FAR2, FBL, FBXO21, FBXO3, FECH, FEM1B, FERMT2, FGFR4, FH, FIGN, FMO3, FOLR1, FSCN1, GAMT, GAPDHS, GASK1B, GCH1, GIPR, GJB3, GK, GLRX, GNAL, GNB1, GNG7, GORASP1, GRIA3, H4C1, HDAC2, HELLS, HHAT, HINT1, HLA-DRA, HNRNPU, HPN, HPRT1, HPS5, HPSE, HSD17B11, HUNK, HYAL2, IDH1, IFI35, IL2, ILF3, IPO11, IQGAP2, IST1, ITCH, ITGB2, JADE1, KIR2DL2, KLHL21, LAMB1, LANCL1, LEMD1, LITAF, LMNB1, LPL, LPP, LRFN3, LRP5, LRRC3B, LSM4, LSM5, LSR, LTB4R, LYVE1, MAGI2, MAP3K7CL, MASP1, MATN4, MCL1, MCM5, MEAK7, MEGF9, MELTF, MFSD2A, MMP1, MOV10, MPLKIP, MRPL2, MRPS7, MTCL1, MYO9B, NAP1L3, NBPF10, NBR1, NCKAP1, NDUFS4, NFAT5, NFE2L3, NKG7, NUAK1, NUCB2, NUP188, OR4A5, OR52A1, OR52I2, OVOL2, PAK1, PALS1, PAQR4, PARM1, PARPBP, PDLIM4, PDXDC1, PERP, PLEC, PNPLA6, PPARD, PPARGC1A, PPM1K, PPP2R1B, PPP2R3C, PRICKLE2, PRIM1, PRKAR1B, PRKAR2B, PRPF4, PSMB10, PSMB4, PSMB9, PSMD12, PTDSS2, PTOV1, RAB3D, RAD1, RAD18, RAD51C, RBBP6, RBM43, RBMS2, RBMX, RDH5, REPS2, REV3L, RFK, RIT1, RMND5A, RNF141, RNF32, RNPC3, RPA2, RPS11, RRBP1, RXRB, SACK1A, SBNO2, SCAMP4, SDF4, SEC14L2, SENP7, SH2D4A, SH3GL2, SHISA2, SHROOM2, SLC12A9, SLC17A3, SLC20A2, SLC25A36, SLC29A1, SLC43A3, SLC6A11, SLC6A12, SLC6A13, SMC2, SNX1, SOCS2, SPP1, SRP19, SRPK2, SRSF3, ST3GAL1, STEAP3, STIM2, STRBP, SURF4, SUSD4, SYDE2, TCEAL9, TEF, TESK1, TEX30, TGS1, TIAM1, TIGD7, TLN1, TMC8, TMEM106C, TMEM132A, TRAPPC6A, TRIB1, TRIO, TTC7A, TYMS, UACA, UBASH3B, UBTF, UTRN, VASH2, VPS26A, VPS9D1, WAPL, WDHD1, WRN, WWP1, ZNF165, ZNF281, ZNF320, ZNF382, ZNF483, ZNF502, ZNF700, ZNF91, ZZZ3

Column: 1476-4598-12-70-S6.xlsx-c2_all_v3_1_symbols_7ARACNE_FAe-Unnamed_310
Genes (305): ABHD17A, ACOX1, ACP7, ACSL5, ACTA2, ACTL6A, AKAP19, ALDH1L1, ALG13, ANKS1A, ANXA1, AP1B1, AP5M1, API5, ARFGEF2, ARHGAP5, ASH1L, ATAD2, ATP11B, ATP6V1H, AURKB, B3GAT3, BARD1, BCAR1, BCOR, BCR, BIRC5, BPIFB4, BUB3, C5orf24, CADPS2, CBLL1, CCDC80, CD47, CD58, CDH2, CDO1, CENPB, CERK, CHCHD7, CHI3L2, CLDN1, CMAS, COL4A5, COL5A2, CPD, CPE, CPNE8, CRABP2, CREBL2, CRLS1, CRMP1, CSRNP1, CSRP1, CTSB, CXCR5, CYP17A1, CYTH4, DCTN1, DDX3Y, DENND11, DGAT1, DHRS3, DLG1, DNAJC3, DRC4, DUSP10, DZANK1, E2F5, EDARADD, EDEM2, EIF5B, ENO3, EOGT, EPHA4, ESR1, ETNK1, EXOC3L2, EYA4, F2RL2, FERRY3, FGF2, FKBP9, FOS, FOXD4L3, GABRA2, GATM, GBF1, GBP2, GCSH, GDF15, GHR, GINS1, GINS3, GNAO1, GNG10, GNG7, GNMT, GON7, GPLD1, GPN1, GSTT2, GULP1, H2AZ1, H4C3, HBG1, HDAC9, HEY1, HGFAC, HIKESHI, HINT1, HNRNPAB, HNRNPDL, HPGD, HR, HS3ST6, HS6ST3, HSPH1, ICAM2, IFIT2, IGL, IL6R, INHBA, INKA2, IQSEC1, ITGA3, ITGA7, ITGB8, ITPR2, JADE3, JPT1, KATNAL1, KCNC2, KCNE1, KDM3A, KDM3B, KIF15, KIF22, KLF7, KNDC1, KTN1, LBP, LIMK2, LMBRD1, LMOD1, LRCH3, LTBP2, LYPLA1, MAGEA12, MAP1LC3C, MAPK14, MARVELD2, MAST1, MICU2, MORC3, MPI, MRPL55, MRPS2, MT1X, MTHFD2, MTMR9, MTOR, MUTYH, MYH14, NBPF1, NEK9, NFYC, NKAPD1, NLGN4X, NOTCH3, NPFFR1, NPNT, NR2F6, NRARP, NRG1, OLFML3, OR2H2, OR4A16, OSTM1, PACRGL, PAMR1, PAPPA2, PCF11, PDE1B, PECAM1, PERP, PFKFB2, PGLYRP1, PGM3, PGR, PIGU, PIN4, PKNOX1, PLPP3, PLSCR1, PNRC1, POLA1, POLG2, POSTN, PPCDC, PPP1R2, PRKCA, PRKCE, PRKD1, PROM1, PSD3, PSMB5, PTN, PTPRO, PTTG1, RAB31, RAB6B, RAD18, RAP2B, RASA2, RBM47, RBMXL1, RECK, RECQL, REST, RHOF, RICTOR, RNASE2, RNF167, RNF4, RPL19, RPL24, RPS12, RPS6KA1, S100A1, SAC3D1, SAMD4A, SAMD9, SC5D, SDHD, SEC24D, SEC61A2, SEH1L, SEL1L3, SEMA4A, SEMA4B, SEMA6D, SEMA7A, SERPINA9, SFPQ, SIDT1, SLC16A4, SLC22A17, SLC22A23, SLC22A4, SLC25A3, SLC30A1, SLC39A14, SLC44A2, SLC6A12, SLIRP, SNCAIP, SPAG17, SPATA18, SRP72, SRPK2, SSB, STAT1, STRBP, SYDE1, TACSTD2, TAT, TBC1D12, TCEAL4, TERF2, THAP12, TMCC3, TMEM123, TMEM131L, TMEM151B, TNF, TNFAIP1, TOB1, TP53, TRAF3IP3, TRAPPC2, TRIB1, TRIM33, TRIP12, TTC39C, TUBE1, UBA52, UBD, UBE2D3, UPK3A, UQCRC1, USP4, USP8, VIM, VMP1, VPS26A, VTA1, WNT1, XKR6, XPO1, ZMYM1, ZNF112, ZNF394, ZNF467, ZNF587

Column: 1476-4598-12-70-S6.xlsx-c2_all_v3_1_symbols_7ARACNE_FAe-Unnamed_311
Genes (301): ABCA12, ABCC6, ACTR2, ADAM23, ADAM28, ADAM9, ADAMTSL4, ADD2, ADISSP, AGAP1, AHCY, AKAP10, AKAP13, ANK3, ANKRD42, ANXA6, APOB, APPL2, ARLN, ASAP1, ATP6V0E1, ATP6V1D, BEX4, BFSP1, BICDL1, BLNK, BLZF1, BMP2, BRI3BP, BTG1, C6orf15, CAPN1, CCDC138, CCKAR, CCN1, CCN2, CCND1, CCT6A, CD14, CD163, CD48, CDC25C, CDCA7L, CDK19, CDK2AP1, CDK3, CDKL3, CEACAM21, CELF1, CENPE, CHST9, CIDEB, CLCN4, CLIC2, CLTRN, CMKLR1, COPS3, COX7A1, CR2, CRACDL, CRIM1, CSRP1, CTH, CXCL1, CXCR5, CYB5R2, DAG1, DAPK2, DDOST, DENND2B, DENND5A, DIAPH3, DIRAS3, DPEP1, E2F3, EEF2KMT, EHBP1, EIF4ENIF1, ELL, ELL2, EP300, EPS15L1, ERBB2, ERN1, EXT1, EZR, FADS3, FAIM, FAM229B, FARP1, FAS, FECH, FOXP1, FSCN1, GABRQ, GADD45G, GATA2, GBE1, GBX2, GGH, GGT1, GHR, GIP, GNA13, GNAQ, GNG11, GPCPD1, GPR155, GPRC5A, GRN, GSTA4, GTF2IRD2, H2AC18, HAPLN1, HBP1, HEATR3, HERPUD1, HIPK2, HLA-DQB1, HMBS, HNRNPC, HNRNPDL, HOXA13, HOXA9, HOXB9, HOXD12, HSD11B2, HSP90AA1, IDE, IFIT1, IL18, INF2, INTS3, IPO8, IRF9, JUNB, KBTBD11, KHDRBS3, KIF2A, KIF4A, KIT, KNTC1, KRT35, LAPTM4B, LCP1, LRRC42, LSG1, MAGED1, MAGOHB, MAN1A2, MAP3K4, MAP4K4, MCM2, MEAK7, MED21, MEGF9, MELK, MMP10, MRPL28, MTDH, MTMR1, MYBL1, MYH9, MYO19, NDOR1, NF2, NFKBIA, NOL9, NOX1, NREP, NRXN2, NUDC, OR4A15, OR4S1, ORC6, P3H1, PAX4, PCBP2, PCTP, PCYT1A, PDE4DIP, PEG10, PERP, PEX3, PFAS, PHF6, PIH1D1, PIM3, PIR, PKDREJ, PLAAT5, PLBD1, PLEKHJ1, PLIN2, PLK2, PLP2, PLS3, POLA1, POLR2A, PPA1, PPL, PPP2R5C, PPP3CA, PRKCB, PRMT6, PSAP, PSMB7, PSMC1, PSMD8, PSMF1, PSTPIP2, PTPN11, PTPRE, RAB8A, RAE1, RARA, RBM3, RECQL4, RERE, RFC2, RIC8A, RMND5A, RNASET2, RNFT2, RPL17, RPS10, RPS13, RPS15A, S100A10, SAMSN1, SCAMP1, SCAPER, SEC23IP, SEC24A, SEMA6C, SERPINA5, SERPINB5, SH3KBP1, SHTN1, SLC12A2, SLC25A37, SLC26A4, SLC27A3, SLC32A1, SLC36A1, SLC7A1, SMOX, SMPD4, SNAI2, SNRPD1, SNX10, SPARCL1, SPATA6, SPCS1, SPCS2, SPTLC2, SS18, SSTR1, STIM2, STOM, STXBP1, SUPT6H, SYN2, SYT6, SYTL2, TBCC, TEKT3, TEX2, TGOLN2, TIMELESS, TMEM100, TMEM109, TMEM14A, TMEM97, TMSB15A, TOB2, TOM1L1, TP53BP1, TPK1, TRAK2, TRIO, TSHZ2, TSPAN9, TUBA1B, UBA2, UBE2D1, UBE2K, UBE2T, UBQLNL, UCK2, UQCRC1, USP18, WAS, XYLT1, ZBTB20, ZCCHC24, ZKSCAN2, ZNF22, ZNF250, ZNF264, ZNF566

Column: 1476-4598-12-70-S6.xlsx-c2_all_v3_1_symbols_7ARACNE_FAe-Unnamed_312
Genes (298): AAGAB, AARS1, ABCB8, ABCC8, ABCG1, ACBD3, ACKR1, ACOT8, ACSL1, AHR, AIFM2, AIMP2, AIRIM, AKT2, AMBP, APIP, APLP2, ARPP19, ASAH1, ATF3, ATXN3L, AUTS2, B3GNT2, C14orf132, C16orf90, C6orf120, CA13, CACNA1I, CALD1, CCDC174, CCL5, CD24, CD44, CDC27, CDHR5, CDR2, CENPU, CFAP299, CFD, CGN, CHSY1, CIRSR, CLDN3, CLDN4, CLN3, CMC2, CNRIP1, COPZ2, COX6A2, CPNE1, CRADD, CTSD, CUL4B, CXCL14, CXCR4, CYP2A6, DCP2, DDIT4, DEUP1, DHX58, DHX9, DIMT1, DSPP, E2F2, ECEL1, EFNA5, ELAC2, EMC2, EMP2, ENPP5, EPN2, ETS2, EVX2, EZH2, FADS6, FAH, FBXO11, FBXO6, FBXW9, FEN1, FGD3, FGF2, FOSL1, FOXI1, FTL, FUT1, FXYD5, GCDH, GCK, GEMIN2, GFI1, GHR, GLRA3, GLTP, GNA12, GNAI2, GNAS, GNAZ, GNGT1, GPD2, GREB1, GREM2, GRIA3, GSX2, GUCY1A1, GUSB, H1-2, H2BC5, HELZ2, HJURP, HLA-F, HNF1B, HNRNPAB, HOXA10, HOXB13, HSP90B1, IARS1, IER3, IFIT2, IFIT3, IFT25, IL1A, IL1R1, IL1RN, IL20RA, IL27RA, ILF3, INKA1, IRAK1, ISG20, ITPK1, JMJD6, KCNMA1, KIF16B, KIF23, KLF4, KLHDC9, KLHL18, KNSTRN, KPNA1, LANCL2, LCP2, LGMN, LHFPL6, LIF, LPCAT3, LSM14B, LTBP1, MAGEB2, MBLAC2, MED29, MED7, MIER1, MMP1, MPEG1, MR1, MRPL3, MRPS12, MRPS16, MRTO4, MSC, MSX2, MT1E, MT1F, MYLK, N4BP2L1, NAGA, NAMPT, NICN1, NINJ2, NIPSNAP3B, NME4, NPL, NR1H3, NR6A1, NRG1, NUP50, OAS1, OCIAD1, OPA1, OR10W1, OR2T6, OR52N1, PALMD, PAPSS2, PARG, PARL, PCMTD1, PDCD10, PDCD4, PDLIM1, PDZD2, PEBP4, PGAM1, PHIP, PIGF, PLA2G1B, PLA2G7, PRDM1, PRDX3, PRIM1, PRKCD, PRKD2, PRPF40A, PRSS3, PSMC2, PTP4A2, PTPN1, PTPN12, PTPRU, RAB10, RAB1A, RALB, RAN, RGS19, RIOK1, RIPK3, RNF128, RPL21, RPS12, RPS14, RRM2, RSRP1, RTL8C, RWDD3, SASH1, SCG5, SCNM1, SCNN1A, SCRN1, SELL, SERPINE1, SF3B6, SGO2, SHCBP1, SHH, SIPA1L3, SIX6, SLC25A5, SLC38A1, SLC39A6, SLC4A10, SLC7A2, SLITRK5, SNAI2, SOCS1, SOCS2, SP140L, SPATA31G1, SPECC1, SRSF5, SSTR5, ST3GAL2, STX4, SUMO1, SYNJ2, SZRD1, TBC1D17, TCF4, TFAM, TFDP1, TFPI2, TGFB1I1, TLL2, TM7SF3, TMEM107, TMEM268, TMEM97, TNIP3, TNNT2, TNRC6B, TPRG1L, TRH, TRIM11, TRPC3, TSR1, TULP3, TXLNA, TYMS, UBE2C, UBE2E1, UBE2M, UBE2T, UBFD1, UVRAG, WDPCP, WFDC8, XPR1, YAP1, YPEL2, ZBTB20, ZDHHC11, ZEB2, ZFP36, ZNF211, ZNF789, ZNF841, ZZEF1

Column: 1476-4598-12-70-S6.xlsx-c2_all_v3_1_symbols_7ARACNE_FAe-Unnamed_313
Genes (298): ABCB1, ABCB8, ABCE1, ABHD8, ACTA1, ACTG1, ACY1, ADAMTS18, ADCY3, ADCY9, ADD1, AGBL2, AKR7A2, ALOX5, AMPH, AREG, ARF6, ARG2, ARHGAP6, ARIH2, ARL5A, ARPC1A, ASPHD2, ATP10A, ATP2B1, ATXN1L, BACH1, BIRC5, BMP7, BNIP3L, BTG1, BTN3A2, C3orf18, CACNG2, CAMK4, CAMP, CAMTA1, CAND1, CANT1, CD4, CDC25A, CDC5L, CDCA8, CDK8, CDKN2A, CEACAM1, CELSR2, CEP41, CHCHD7, CHST2, CLIC2, CNKSR3, CNOT12, COL3A1, COLGALT1, CORO1A, COTL1, CRABP2, CRTAC1, CSF2, CTDSP2, CTH, CXCL6, CXorf38, CYB5R2, DAG1, DAPP1, DCP1B, DCTPP1, DDX18, DENND2B, DEPDC1, DGAT1, DHFR, DISP3, DLGAP5, DNAH10, DPY30, DSC1, DUSP19, DUSP9, DYNLT2B, EBF3, EEA1, EEF2K, EIF4A1, ELL2, EN1, ENDOD1, ERBIN, ERMP1, ERRFI1, ESPL1, F2R, FADS3, FAM3A, FGF1, FGFR1, FIGNL1, FNDC3A, FNDC4, FNTA, FOXO6, FTSJ1, G6PD, GADD45B, GALNT3, GALR3, GATA3, GDPD3, GJA5, GNAT1, GNGT2, GPR171, GRIN3B, GRK6, GTF2IRD2, GYS1, HACD2, HEG1, HLF, HOMER3, HOXA5, HOXB2, HSPA1L, HSPA5, IDH3A, IFI30, IFNA1, IGFBP1, IL36RN, INHA, JAM2, KCNH2, KIAA0930, KLK9, LAMB1, LAMP1, LARP7, LDOC1, LPAR1, LPP, LRFN4, LRRFIP1, LRRFIP2, LRWD1, LYPLA2, MADD, MAGI1, MAP2K3, MAP2K5, MARVELD3, MAST4, MCM5, MCTS1, MELK, MEST, MFSD6, MKRN2, MRC2, MTCH1, MUCL1, MYH6, NBEAL1, NDUFAB1, NDUFS1, NEDD4, NEU1, NKG7, NNAT, NOL7, NOTCH4, NPRL2, OLA1, OPRPN, OR2AE1, OR4C13, OSGEPL1, OXSM, P2RY12, P3H1, PAIP2B, PBX1, PCBP4, PDHB, PEG10, PGK1, PIK3CA, PKP4, PLXNA1, POLG2, POLR3G, PPIF, PPM1B, PRELID2, PRKCE, PRKRIP1, PRPSAP1, PSAP, PSMC3, PTPRS, PTTG1, PUF60, PUM1, RAB14, RAB31, RAB34, RAD23B, RALA, RBFOX3, RBM14, RCC2, RETSAT, RIC8A, RINL, RMDN2, RNF13, RNF145, ROCK2, RPL27, RPS15, RRM1, RRP1B, RRP7A, RUNX1T1, RUNX2, SAA4, SCN9A, SDK2, SELENOH, SETD4, SIX2, SLC16A12, SLC16A7, SLC18A3, SLC1A3, SLC25A17, SLC26A9, SLC30A3, SLC30A4, SLC34A1, SLC35E1, SLC50A1, SLC8A2, SNX13, SOD2, SPON2, SPTBN4, SRBD1, ST3GAL4, ST6GALNAC2, STEAP2, SZRD1, TBC1D16, TCEA1, TCTN2, TGFB1I1, TGFB2, TGFBI, THBS4, THSD1, TIMM23, TKFC, TLR2, TLR6, TMEM50A, TMEM80, TMPO, TNF, TOR1A, TOR1AIP1, TPD52L1, TRH, TRPC4, TSPAN9, TTLL6, TUBA3D, TUBB1, TXN2, TXNL4A, UBE2C, UBE2I, UBE3A, UBLCP1, VGLL3, WBP1L, WNT10B, XPC, XPO1, ZC3H3, ZER1, ZMIZ1, ZNF22, ZNF267, ZNF37A, ZNF44, ZNF513, ZNF92

Column: 1476-4598-12-70-S6.xlsx-c2_all_v3_1_symbols_7ARACNE_FAe-Unnamed_314
Genes (292): ABCC4, ABHD14A, ACTA1, ADH4, ADH5, ADORA2B, ADRA2C, AKR1C3, AMIGO3, ANGPT1, ANKRD17, ANXA1, APBA2, APLP2, ARAP3, ARHGAP18, ASAH1, ASCL3, ASS1, ATAD2, ATF7IP2, ATG2A, ATP11C, ATP1A3, ATP2A3, ATP5ME, AURKB, BDNF, BIK, BIRC3, BKGD, BMPR2, BRIX1, BTAF1, BUB1B, CA1, CAAP1, CAPZA1, CCDC124, CCL4, CCL7, CCNB1, CCNB2, CCR2, CD53, CDC25A, CEBPD, CEP135, CFAP43, CHCHD3, CHEK2, CHMP4A, CHRNE, CILP, CIMIP4, CLTA, CMAS, CNOT6L, COL18A1, CORO1A, CRACR2A, CRAT, CSHL1, CSN2, CSRNP1, CTH, CXADR, CYP2C9, DDX10, DDX23, DGCR8, DHX35, DNAL1, DPM2, DUSP22, DYNC1LI2, DYNLT2B, EGR2, EHMT2, ELAVL1, EPAS1, EPS8L1, ERMARD, ETS1, FA2H, FABP5, FAF1, FAM107B, FAM76B, FAS, FBXO32, FDPS, FEM1B, FLII, FRMD6, GABARAPL1, GAL3ST1, GATA1, GBP1, GCSH, GIGYF1, GLUD1, GNAT2, GNRH1, GRHL3, GXYLT1, H2AX, H2AZ2, HBA1, HCST, HEATR6, HIF1A, HK2, HLA-DOB, HMGCS2, HOXB2, HPRT1, HTRA1, ID3, IDH3B, IFI30, IFNA2, IGDCC4, IGF2BP3, IL1R2, INPP5E, IRAK2, ITGA4, JAG2, JUN, KCNK1, KCNS3, KHSRP, KIF11, KIFAP3, KIN, KPNA4, L1CAM, LAPTM5, LARP1, LBH, LGALS8, LIPA, LPCAT3, LPL, LRRC61, LRRN2, LY6E, MAFB, MAFF, MAGEA6, MAP3K11, MAPK9, MAST2, MB21D2, MEGF6, MGARP, MID1, MIF4GD, MIMS2, MMP14, MMP2, MPHOSPH6, MRPL15, MT1A, MTMR9, MTUS1, NASP, NBPF3, NCOA1, NDUFA2, NHERF1, NOS2, NRIP1, NRP2, NUCB1, NUDC, NUP58, OR4C12, OR4F16, P2RY14, P4HTM, PABPN1, PALM2AKAP2, PCLAF, PCSK7, PDE4DIP, PDK1, PFDN2, PGGT1B, PIK3CB, PIK3R3, PIN4, PITX2, PKIB, PKP2, PLEKHG1, PLOD2, PLPP1, PLXND1, PNISR, PNMA2, POP7, PPIA, PRKCA, PRKCG, PRKCQ, PRMT3, PSIP1, PSMC4, PSMF1, PTDSS2, PTPRO, PXYLP1, RAB36, RACK1, RAD51C, RARRES2, RBM38, RBM47, RBPJ, RECQL, REXO4, RHOB, RILP, RIMS1, RNASE6, RNASEH2B, RNF149, RPL3, RPS15A, RPS27, RPUSD4, RRM1, RRP1B, RUNX2, SELENOW, SEMA4C, SEMA4D, SEMA5A, SETDB1, SETMAR, SGK1, SIX2, SLC16A1, SLC19A2, SLC25A11, SLC25A36, SLC26A11, SLC26A4, SLC4A4, SLC50A1, SLC5A9, SLC8A1, SMAD3, SMG7, SP100, SRRM2, SRSF6, STK33, STMN3, SUCLA2, SUMO3, SYDE2, TAB2, TAF12, TBC1D9, TBL1X, TCEAL9, TCF20, TERT, TEX19, TF, THBS3, TIMM8A, TM9SF1, TMEM120B, TPBG, TPSG1, TRIM2, TRPC5, UBE2C, UBXN4, VPS13B, WDR36, WEE1, WRAP53, WTAP, XRN2, ZBBX, ZBTB33, ZNF367

Column: 1476-4598-12-70-S6.xlsx-c2_all_v3_1_symbols_7ARACNE_FAe-Unnamed_315
Genes (295): ABCB1, ABI1, ABLIM1, ACACA, ACBD3, ACSL1, ACSL5, ACTN2, ACVR1B, ADCY3, AHR, AIMP2, AK2, ALKBH1, ALS2CL, ARFGAP3, ARHGAP42, ARHGDIB, ARHGEF6, ARID5B, ASAH1, ASAH2, ASNSD1, ATP11A, ATP6V0E2, B4GALNT1, BCL2L1, BICRAL, BLVRA, BMI1, BPHL, BPIFA1, BRD4, BUB1B, BZW2, C6orf132, CAMSAP2, CASD1, CCDC39, CCL11, CCL17, CCNE2, CD24, CD276, CD37, CDC42EP3, CDC45, CDH1, CDH11, CDH3, CEBPA, CENPA, CENPI, CENPV, CEP57, CFAP251, CHI3L1, CHMP4A, CISH, CKAP4, CKB, CLEC2B, CLIC1, CLINT1, CLPB, CLPX, CPE, CRIM1, CRYZ, CSF1R, CST6, CTNNAL1, CXCL1, CXCL14, CYFIP2, CYP2D6, DAW1, DENND2C, DIO2, DLG4, DTL, DUSP6, ECT2L, EEF1E1, EFNB2, ERI2, EXOC7, FCGR2B, FGD3, FGL2, FOXF2, FUBP1, G2E3, GAGE1, GBP1, GCSH, GIGYF1, GIMAP4, GNAZ, GNB1, GNE, GNRH2, GOLT1B, GPD1L, GPR146, GPR88, GPRC5B, GPX2, GRID1, HMGN5, HPRT1, HSD17B11, HTR2B, IBTK, IDH1, IFNA4, IFT80, IL17RA, IMPA2, IRAK4, IRF8, ITM2A, ITPK1, IVNS1ABP, JUN, KAT2B, KLHL7, KLRD1, KRT19, LAMA2, LARP7, LASP1, LCN2, LDB2, LIAT1, LIPE, LMO1, LPIN2, LSM7, LY6D, LYVE1, MAP2K1, MAP4, MASTL, MELK, MLXIPL, MMP12, MORN1, MPHOSPH6, MTAP, MXRA7, NAGK, NDEL1, NF1, NIT1, NLRC4, NPR3, NPRL3, NR3C1, NRP1, NSMF, NUSAP1, OMG, OR2H2, OR6C74, OR6N2, ORC1, OSBPL5, OTUB2, P2RX7, PABPC4, PALLD, PALMD, PAX1, PCDHA1, PDGFRL, PDHX, PDXK, PEX13, PFDN6, PHLDA2, PLK2, PLPP2, PMP22, PMVK, PNRC1, POLR2F, PPIA, PPP1R18, PRG2, PRKCH, PRKG1, PRNP, PRR11, PRR5L, PSMC5, PTPN11, PUS1, PVR, QRICH1, RAB11A, RABGEF1, RAN, RAP1GAP, RAP2B, RASEF, RB1CC1, RDX, RELB, RHOA, RNF11, RNF114, RNF128, ROM1, ROPN1L, RPP30, RPS16, RPS26, RRP7A, RSF1, RSRC2, RUFY3, SAFB2, SAMD9, SCX, SDF2L1, SEC24B, SERPINB9, SFR1, SFRP1, SGPL1, SIX6, SLC43A1, SLC7A8, SLC8A3, SLCO1A2, SLCO3A1, SNAI1, SNAI3, SNN, SNX8, SOCS6, SPARC, SPPL3, SPRR2B, SPRY2, ST3GAL2, STARD8, STAT2, STMN1, SURF6, SYMPK, SYT2, TAMALIN, TCP1, TFAM, TGFB1, TIMP1, TM7SF2, TMED9, TMEM131L, TMEM156, TMEM174, TMTC2, TNFSF13, TP73, TPM4, TRAF1, TRAF2, TRAK1, TRIM14, TRIM59, TRPC6, TSLIG3B, TSPAN2, TTPA, TUG1, UBE2M, UCHL1, UCP2, UGT1A6, USP1, VAMP4, WDR77, WFDC2, WIPF2, WIPI1, XBP1, XPO1, ZDHHC9, ZFP36L2, ZNF165, ZNF213, ZNF317, ZNF85

Column: 1476-4598-12-70-S6.xlsx-c2_all_v3_1_symbols_7ARACNE_FAe-Unnamed_316
Genes (293): ABHD2, ACOT9, ACSF2, ACVR1B, ADAM10, ADPRS, AHNAK2, AHRR, AHSA1, AKR1C3, AKT1, AKT3, ALAS1, ALDH2, ALOX12, ANGPTL2, ANXA2, AP5M1, APOBR, APOOL, ARHGAP26, ARHGAP42, ARPC1B, ARPC3, ASAH1, ATG9A, ATP5F1C, ATXN7, AZIN1, BAG3, BCL2L13, BCL6, BHLHE40, BMERB1, BMP2, BNIP3L, BRINP2, BTRC, C11orf96, CANX, CCDC88A, CCNG1, CD99, CDK1, CDK4, CDK6, CDKN2A, CDKN2C, CEP152, CGN, CHPT1, CITED2, CLSTN1, CMA1, CMTM3, CNDP1, COA5, COA8, COG8, COL13A1, COL3A1, COPZ2, COQ3, CPSF1, CREBL2, CREBZF, CRIP1, CTNNB1, CX3CL1, CX3CR1, CXCL14, CYB561, CYP17A1, DCN, DDX46, DLD, DNAI4, DOCK9, DYNC2H1, E2F5, EDEM3, EDNRA, ELOVL1, EML3, ENOSF1, EPB41L3, ERO1A, ERP29, ETV6, EXOC5, EXT1, EZH2, FAM156A, FASTKD1, FBP2, FLNA, FLOT2, FLVCR2, FNDC4, FOXM1, FOXN3, FRMD6, FXR1, FZD2, FZD8, GDNF, GINS4, GIPR, GJA1, GLRX, GM2A, GNAI1, GNB1, GNB2, GNG11, GNRHR, GORASP2, GRN, GTF3C2, GUCY1B1, GZMM, H2BC18, H2BC21, HERC3, HLA-A, HMGN1, HMGN5, HNRNPM, HOXA13, HS3ST2, HSD17B2, IFNA5, IGFBP1, IL18, IL32, IMMT, INAVA, IQSEC3, ITGA2, ITGB1, ITM2A, ITM2C, JAK2, JUN, KAT2B, KDM4A, KIF13A, KIF4A, KL, KLF10, KLF7, KLHL41, KNTC1, KREMEN1, KRT4, KRT80, KRTAP8-1, LACTB2, LALBA, LATS2, LHX8, LLGL2, LSM12, LUC7L, LXN, LY6E, LYSMD2, MAP3K5, MASP1, MFSD1, MGARP, MOXD1, MPZL2, MR1, MRPL34, MRPS18A, MSANTD4, MUC2, MYADM, MYCBP, MYD88, MYH10, NABP1, NAP1L1, NCOA1, NDUFA8, NEDD9, NFATC2IP, NFKBIA, NIN, NIPAL3, NOVA1, NR1I2, NRDC, OAS1, OCEL1, OR6C3, OR6K2, OTX2, P3H3, PARVB, PCK2, PCNP, PCNX2, PDE7A, PEBP1, PEMT, PENK, PER1, PEX6, PGGT1B, PGM2L1, PIP5K1A, PLCB4, PNN, POLR1E, POU1F1, PPIG, PPP1R3D, PRKCQ, PRR13, PSMC6, PSMD9, PSRC1, PTGDR2, PXN, QSOX1, RAB11FIP4, RAB26, RAP1A, RAP2A, RARA, RASEF, RELB, RESF1, RFC4, RHBDD2, RHBDF1, RLIM, RMND1, RNF181, RPL10A, RPL14, RPS17, S100A9, SACK1H, SAP30, SCPEP1, SDHAF3, SEC22A, SEPTIN10, SHANK3, SLAMF1, SLAMF8, SLC16A7, SLC27A3, SLC2A1, SLC9A1, SMAD5, SMARCC1, SPHK2, SQSTM1, SSR1, STMN2, SUFU, SULF2, TCF7, TCP1, TDRP, TGFA, TGFB3, THEM5, TIPIN, TMBIM4, TMC5, TMEM184B, TMEM98, TNIK, TOP2A, TPM4, TRIM3, TRPM3, TTC3, TTLL13, TUBA4A, U2SURP, UEVLD, USP10, USP34, VPS37D, YWHAE, ZNF273, ZNF511

Column: 1476-4598-12-70-S6.xlsx-c2_all_v3_1_symbols_7ARACNE_FAe-Unnamed_317
Genes (288): ABCA3, ACLY, ACTA2, ACTL6A, ACTR1A, AGPAT3, AHCY, AKAP5, ALDH3A1, ALDH7A1, AOAH, APEX1, ARB2A, ARHGAP25, ARHGAP27, ARHGAP45, ARMC8, ARSA, ART1, ATAD2, ATP6V1A, AURKA, B3GNT5, BCL6, BDNF, BDP1, BMP7, BPGM, BUB1, C17orf58, C22orf39, C5orf22, CA10, CACNB3, CAPN15, CARNMT1, CCDC50, CCDC91, CCNC, CCR10, CCT8, CD47, CD79B, CDC123, CDC25A, CDK14, CEL, CFAP300, CFAP47, CFL2, CHMP1A, CHN2, CHP2, CIMAP1B, CIP2A, CKAP5, CLBA1, CLCA4, CLEC16A, CLIC5, CNOT9, COA7, COL6A2, CPT1A, CTNS, CYBA, CYP2D6, CYP4B1, DBP, DCUN1D3, DNAJC3, DOK6, DPF2, DYRK3, EDRF1, EFCAB6, EHD1, EIF2AK2, EIF5AL1, EME1, EPB41L5, EPS8L1, F11R, FARS2, FAS, FAXC, FBXO42, FEM1B, FGB, FGD4, FNBP1, FNTA, FOSL1, FRMD6, FSCN1, GABRA4, GCA, GCKR, GGPS1, GLIS2, GLRX2, GNB2, GOLIM4, GPRASP1, GTF2I, H3-3B, H3C6, HAGHL, HEBP2, HECTD4, HIPK2, HLA-DRB4, HNRNPDL, HOATZ, HSDL2, HTRA2, IAPP, IFI30, IFNA6, IGBP1, IGF1, IGSF3, IGSF6, IL22RA1, INPP5A, IQSEC1, IRAK1, ISG20L2, ITGA2B, ITGB1, JAG2, JOSD1, JPH1, KAT2B, KATNIP, KCNK13, KIAA0930, KIF11, KIF15, KLK10, KLK11, LARP6, LDAF1, LEFTY1, LETMD1, LIMCH1, LRRTM2, MADD, MATN2, MBNL1, MEF2C, MEF2D, MIA2, MICALL2, MLYCD, MOBP, MRE11, MRPL34, MTERF2, MTX2, MYB, MYO10, NAAA, NAMPT, NANS, NCK2, NECTIN4, NEIL1, NEK2, NEK4, NFE2L2, NIFK, NKD2, NLN, NONO, NPL, NUP85, OR10A7, OR2G3, ORM1, OXSR1, PALM2AKAP2, PAX7, PCF11, PCGF5, PCOLCE, PDLIM7, PHF23, PLCD3, PLCXD3, PLET1, PLK1, PNN, POLR3E, PPIF, PRDX4, PREX2, PRKAR2B, PRKCZ, PRODH, PRRX2, PSMD1, PTPRN, QRSL1, RACGAP1, RANBP2, RBBP6, RCN2, REG1A, RETSAT, RGS4, RHOQ, RNASE1, ROBO1, RPS18, RPS19BP1, RPSA, RTN1, RUNX1, RUVBL1, RYR1, S100A13, SCIN, SCUBE1, SERF1A, SERPINI1, SKIC3, SLAMF8, SLC1A1, SLC25A1, SLC2A5, SLC30A5, SLC35B1, SLC9A2, SLC9A3, SMAD7, SMIM15, SNAP23, SNRNP48, SNRNP70, SNX10, SOBP, SOX4, SPINT2, SPTBN2, SREBF2, SRP72, SSX3, STAC2, STAG1, STK17A, STRN4, STXBP6, SUMF2, TACSTD2, TCF21, TCFL5, TECPR1, TECR, TET2, TFDP2, TGFB1I1, THBS1, THTPA, TIMM13, TIPE3, TNFAIP2, TNFRSF1A, TOP1, TREX2, TRIB1, TRPC4, UCN, UFSP2, UPF3B, VPS54, WBP11, WDHD1, WIZ, XRCC6, YARS1, YWHAG, ZBTB43, ZBTB46, ZCCHC10, ZMYND8, ZNF302, ZNF362

Column: 1476-4598-12-70-S6.xlsx-c2_all_v3_1_symbols_7ARACNE_FAe-Unnamed_318
Genes (296): ABCD1, ABLIM3, ADIRF, AGPAT4, AKR1C2, AKR1C3, ALDOA, ALMS1, ANO3, ANXA6, ARF1, ARHGEF40, ARL13B, ARRDC3, ASCC3, ASCL3, ASGR1, ATAD3B, ATG9B, ATP13A2, ATP5PD, ATP6V0D1, AURKA, BAALC, BABAM2, BCHE, BCL11B, BORCS8, BPY2, CAD, CALML3, CALML4, CASP4, CCT4, CD276, CD81, CDK1, CDYL, CENPA, CERS3, CES2, CHAT, CHRAC1, CKLF, CLEC2B, CMBL, COL18A1, COL21A1, CORIN, CSF1, CSMD3, CSNK2A2, CST3, CXCL1, CXCL14, CXCL3, CYP1B1, DCAF4, DCN, DENND11, DGKD, DHX29, DIS3L2, DNAJC22, DNMT3B, DNPH1, DOCK5, DPH2, DUS4L, DUSP3, EDARADD, EDN3, EFNA1, EGLN3, EGR4, EIF2B4, EIF4E3, EPHX2, EZH2, FAAP24, FANK1, FARP2, FBXL5, FCER1G, FGFR2, FIGNL1, FLRT2, FMOD, FTL, FZD6, G6PC1, GABRA2, GCLC, GGCX, GJB3, GLRX2, GLT8D1, GM2A, GNB3, GNB4, GOLGA1, GP5, GPD1L, GPD2, GPR12, GRSF1, GSTT1, GTF2H5, H4C11, H4C16, HADHA, HAGHL, HAUS4, HEG1, HJURP, HMBOX1, HMGB1, HOXB8, HTRA2, IDH2, IFITM1, IFNA7, IFNGR1, IL34, IRF2BPL, ITGB7, KIAA0319L, KIAA1143, KIF11, KIF20B, KIF2A, KITLG, KLK3, LAMC3, LIAS, LIMA1, LIN7C, LRRIQ4, LSM3, LTBP2, LZTFL1, MAFB, MAP2, MAP2K1, MAPKAPK2, MARVELD3, MBIP, MED13L, MED24, MIDN, MIS18A, MNAT1, MRFAP1L1, MRPL13, MRPL24, MSN, MTERF3, MUC16, MYADM, MYBPC3, MYO5C, NAGLU, NARS1, NCAPD2, NCAPG2, NDST1, NDUFA7, NDUFAF7, NEDD9, NFKBIB, NHP2, NKX3-1, NOP58, NOS1AP, NPM1, NTN1, NUDT5, OR14A16, OR2G2, OR51B5, OSGEPL1, PAFAH1B3, PAX6, PCDH20, PCMT1, PDK2, PEG3, PHF1, PLAT, PLEKHB2, PNN, POLR1H, POLR2C, POMGNT1, POSTN, PPIP5K1, PPT1, PRC1, PRKG1, PROM1, PRPF4, PRPF6, PRR4, PSMD2, PTCD3, PTGER4, PTGFRN, PTMA, PTOV1, PTPRF, PTPRK, PTTG2, PUM1, RAB3GAP2, RAD23B, RAF1, RALBP1, RAMP2, RBBP6, RBMS2, RBSN, RELB, RFX3, RLIG1, RORC, RPL19, RPS19, RPS9, RRM2, RSF1, RUFY3, RUNX3, RYR1, SC5D, SELENOK, SERINC3, SERPINE1, SFPQ, SLC16A1, SLC25A30, SLC36A1, SLC38A4, SLC44A1, SLC6A8, SLC9A3, SMG7, SMIM19, SOCS3, SPRR1A, SRF, SRSF1, SRSF11, STAT5A, STOM, STXBP6, SUN1, SYNM, TAF9B, TAOK2, TARS1, TBC1D2, TCEAL3, TIMM44, TLR4, TMEM120A, TMEM184B, TMEM215, TOR1AIP2, TPK1, TRAK1, TRNP1, TTLL5, TWF2, UBALD2, UBE2I, UBE2J1, UMPS, USP48, USP6NL, VMA21, VWA5A, WAC, WAPL, WBP2, WDR48, WHAMM, WIF1, YTHDF3, ZBTB16, ZBTB18, ZDHHC23, ZFP90, ZNF296, ZNF30, ZNF587, ZNF708

Column: 1476-4598-12-70-S6.xlsx-c2_all_v3_1_symbols_7ARACNE_FAe-Unnamed_319
Genes (290): ABCA8, ABHD17C, ABI3, ACSL4, ACYP1, ADCYAP1, AGPAT2, AGPS, AHCYL1, ALDOB, ALKBH6, ALPK1, AMD1, ANGPTL4, ANXA7, AP3B1, AQP11, AQP5, ARHGDIB, ARID4A, ARL4C, ASPM, ATIC, ATL2, ATP2C1, ATP5ME, ATXN10, BECN1, BIRC3, BMP5, BRCA1, BRI3BP, C1orf216, C2CD2, CACNA2D2, CALD1, CALU, CAPZB, CBFA2T3, CCNA2, CCNB1IP1, CCNG2, CD160, CD59, CD84, CDC123, CDH2, CDH3, CDK17, CDK5RAP3, CDV3, CENPK, CFTR, CHIA, CHPT1, CHRNA3, CHTF18, CIITA, CILK1, CKAP4, CNOT8, COASY, COMMD4, CPLX2, CTAGE9, CTSS, CYTH3, D2HGDH, DAAM1, DAGLB, DAPP1, DCAF12L1, DCTN3, DDX1, DDX23, DDX60, DHX30, DMAC2L, DNAJB8, DNAJC13, DNAJC2, DPH5, DST, ECI2, EEF1B2, EIF4A1, EIF4E2, EIF5B, ELOA, ELOVL5, ENTPD4, EPHA8, ESYT1, ETFA, ETFB, FAAP20, FAM168A, FAM89A, FANCA, FBXO7, FCER1G, FERRY3, FMO5, FMR1, FN1, FOLR1, FOXN2, FRS2, GALT, GAS7, GCLC, GINS1, GJB3, GLIS2, GLIS3, GNG12, GNG3, GOSR2, GPHRB, GPR15LG, GPX4, GREM1, GRIN2A, GRK5, GRWD1, GYPC, H2AC25, HFM1, HNRNPF, HSP90AB1, HSPA1A, HSPA1B, IDH3B, IFFO1, IFNA8, IKZF1, INPP5A, INTS9, IRF9, KCNK1, KDM4C, KIF18A, KIF22, KIF4A, KLF10, KLHL2, KLHL35, KMT2A, LAIR1, LAMC1, LAPTM4B, LASP1, LILRB2, LIPA, LMO2, LPL, LRRC8A, LYSET, MAX, MBP, MEF2A, METTL13, MLLT10, MLPH, MMP12, MOB1A, MPL, MRPL36, MRPS2, MT1HL1, MXD1, MYH11, MYL10, MYO5A, NABP1, NASP, NAV2, NCOA3, NDUFA11, NDUFC1, NKX2-2, NOL7, NPC1, NPHS2, NUDT21, NUP50, NXN, NXT1, OBI1, OPN3, OR10AG1, OR10G2, OR2C3, OS9, OVOL1, PARP4, PCOLCE, PCP4, PEX19, PEX5L, PIK3CD, PIK3R1, PKP1, PLA2G10, PLEKHM1, PLK2, PPFIBP1, PPP1R12A, PPP1R14A, PRKCI, PRKG2, PROM1, PROP1, PRXL2B, PSMD3, PTPN11, PTPN22, PTPRK, PTTG1, PXDN, RABGAP1, RABGAP1L, RAD51, RDH16, REEP1, RETN, REX1BD, RIOK3, RLIM, RNF6, RPL8, RPS20, RRP12, RSBN1, SAA1, SEC24C, SELENON, SERTAD4, SET, SF1, SFPQ, SGSM3, SHANK1, SLC12A3, SLC35F2, SLC39A10, SLC7A5, SLC9A5, SLCO2A1, SMO, SNRNP27, SNRNP48, SNX22, SOAT2, SPATA32, SPMIP5, SRGAP2, SRGN, SRSF2, SRSF8, ST6GALNAC2, STK17B, STOM, SUCLG1, SUMO3, SUSD5, SYBU, TACC2, TCEAL5, TEC, TESMIN, TIMM8B, TM9SF3, TMEM106C, TMPRSS4, TOMM5, TPP1, TUBA1A, TXNL4A, UBAP1, UQCRC1, VCPIP1, WDHD1, WDR45, WDR77, ZNF354A, ZNF493, ZNF525, ZNF551, ZNHIT3

Column: 1476-4598-12-70-S6.xlsx-c2_all_v3_1_symbols_7ARACNE_FAe-Unnamed_320
Genes (283): ABCA7, ABHD11, ABTB2, ACAD8, ACOT13, ADAMTS1, ADCY1, ADGRL1, ADH1C, ADORA2B, ALOX12B, ANKRD13C, AP1G2, AQP6, ARHGAP39, ARHGAP45, ARID5B, ARL13B, ARPC5, ARV1, ASB8, ATP12A, ATP2B1, ATXN2, BAAT, BATF2, BCAR3, BCL2L13, BCORL1, BEX3, BUB1, C11orf71, C18orf54, C2CD2, C3orf52, CA12, CACNG4, CAMK1, CCDC77, CCL21, CCN2, CCNO, CD2BP2, CD47, CDS1, CELSR1, CENATAC, CENPA, CENPE, CEP350, CFAP43, CIB2, CLEC14A, CMAS, COBLL1, COQ9, CPXM1, CSNK2B, CTTNBP2, CUL4A, CYB5B, CYGB, DCAF10, DCUN1D1, DDX19A, DENND6B, DGUOK, DHRS9, DIP2A, DNAJB4, DNAJC13, DNALI1, DRD4, DST, DTYMK, DUSP7, EID1, EIF2AK3, EIF2B5, EIF3B, ELFN2, ENO2, ESCO2, ETF1, FAHD2A, FANCD2, FANCF, FASLG, FBXO3, FH, FLRT3, FXYD5, GAL, GAS7, GFI1B, GLUD2, GNG4, GPC1, GPER1, GPR162, GRIN2A, GSN, GSTA4, GTF2F2, HBD, HMGB2, HNF1B, HNRNPA3, HNRNPF, HOOK2, HR, ID1, IFI16, IFNA10, IL4, INHBC, INTS12, ITIH5, JADE1, JAG1, JPT1, KIFC2, KIRREL1, KIT, KLHL14, KLHL5, KRAS, KRI1, LAMP1, LILRB1, LPAR2, LPP, LSP1, LSR, LY6H, LYPD1, MACROD2, MANBA, MAP3K13, MAPK1, MBP, MCAM, MCF2L, MCL1, MEF2C, MELK, METTL13, MFAP1, MFSD11, MID2, MIS12, MS4A4A, MSLN, MT1A, MT1M, MUC1, MYO6, NCK1, NDUFB6, NEDD9, NFKB2, NME5, NPAS2, NPHP3, NPR3, NR3C1, NR4A3, NUDCD1, OR10H3, OR4C6, OR5J2, OR5V1, ORC1, OSBPL2, OSBPL5, OTOP3, PALLD, PARP14, PHACTR1, PHLDB1, PIGT, PLCB1, PLPP1, PMF1, PNRC1, POLD1, POLD4, POLR2I, PPDPF, PPP1R14A, PPP2R5E, PPT2, PRDM1, PRG3, PRKCB, PRMT2, PRRC2B, PRUNE2, PSMD4, PSMD6, PTGS1, RAB12, RAB2A, RAC2, RAD18, RAD21, RANGAP1, RAPGEF5, RASGRP2, RASGRP4, RBKS, RCAN3, RGL1, RGMB, RLN1, RNMT, ROMO1, RPAIN, RPL23, RPL23A, RPL3, RPS21, RPS6KA4, RPS6KA6, RTP4, RUVBL2, RXYLT1, RYBP, SAP30, SAR1B, SATB1, SCARA3, SCOC, SCP2, SCUBE2, SERPINE1, SHMT1, SIRT5, SKP2, SLC11A1, SLC25A29, SLC38A2, SLC4A11, SLFN12, SOCS3, SPP2, SRSF4, SST, ST6GALNAC3, ST8SIA1, STAT4, SV2B, SYNCRIP, SYNGR2, TEDC2, TIFAB, TLE3, TLR1, TMEM158, TNNI3, TOM1L1, TPO, TRIM37, TSN, TUBB6, TYMS, UBA52, UBN1, UGGT2, USP42, VPS4B, WASF1, WDR1, WTAP, ZFAND6, ZNF146, ZNF184, ZNF296, ZNF398, ZNF574, ZNF616, ZNF775, ZZEF1
